Paper: PMC12521401 (part 1 of 4)
Gene lists read by software from the paper's tables and supplementary files (Rummagene). Names were converted to human gene symbols, whatever the organism studied; row order is not kept.

Column: 41598_2025_19697_MOESM3_ESM.xlsx-Supplementary_Table_S9-Supplementary_Table_S9_Perform_multi-marker_analysis_on_the_PBC_genome_using_MAGMA
Genes (87): ABHD16A, AGPAT1, AIF1, ARHGAP31, ATF6B, BAG6, BRD2, BTNL2, C6orf15, C6orf47, CAPSL, CARM1, CCDC88B, CLEC16A, COL11A2, CSNK2B, CTSH, DDAH2, DDX6, DXO, EHMT2, EXOC3L4, FBXL20, GPANK1, GPSM3, GSDMB, H1-5, H2BC13, H2BC15, HLA-DMA, HLA-DOB, HLA-DPA1, HLA-DPB1, HLA-DQB1, HLA-DRA, HSD17B8, HSPA1L, IKZF3, IL12A, IL12RB2, IL7R, IRF5, LTA, LTBR, LY6G5C, LY6G6C, LY6G6F, LY6G6F-LY6G6D, MANBA, MED1, MPIG6B, MSH5, NAB1, NFKB1, ORMDL3, PHF1, PLCL2, POGLUT1, PPT2, PRRC2A, PRRT1, PSORS1C2, RAVER1, RING1, RMI2, RPL3, RPS6KA4, RXRB, SAPCD1, SCHIP1, SERBP1, SLC44A4, SLC9B1, SMC4, SPIB, STARD3, STAT4, TAP2, TMEM39A, TNFRSF1A, TNP2, TNPO3, TNXB, TRIM59, TSBP1, VARS1, YIPF2

Column: 41598_2025_19697_MOESM3_ESM.xlsx-Supplementary_Table_S9-Unnamed_9
Genes (87): ABHD16A, AGPAT1, AIF1, ARHGAP31, ATF6B, BAG6, BRD2, BTNL2, C6orf15, C6orf47, CAPSL, CARM1, CCDC88B, CLEC16A, COL11A2, CSNK2B, CTSH, DDAH2, DDX6, DXO, EHMT2, EXOC3L4, FBXL20, GPANK1, GPSM3, GSDMB, H1-5, H2BC13, H2BC15, HLA-DMA, HLA-DOB, HLA-DPA1, HLA-DPB1, HLA-DQB1, HLA-DRA, HSD17B8, HSPA1L, IKZF3, IL12A, IL12RB2, IL7R, IQCJ-SCHIP1, IRF5, LTA, LTBR, LY6G5C, LY6G6C, LY6G6F, MANBA, MED1, MPIG6B, MSH5, NAB1, NFKB1, ORMDL3, PHF1, PLCL2, POGLUT1, PPT2, PRRC2A, PRRT1, PSORS1C2, RAVER1, RING1, RMI2, RPL3, RPS6KA4, RXRB, SAPCD1, SCHIP1, SERBP1, SLC44A4, SLC9B1, SMC4, SPIB, STARD3, STAT4, TAP2, TMEM39A, TNFRSF1A, TNP2, TNPO3, TNXB, TRIM59, TSBP1, VARS1, YIPF2

Column: 41598_2025_19697_MOESM3_ESM.xlsx-Supplementary_Table_S10-Supplementary_Table_S10_Perform_multi-marker_analysis_on_the_UWP_genome_using_MAGMA; 41598_2025_19697_MOESM3_ESM.xlsx-Supplementary_Table_S10-Unnamed_9
Genes (167): ACMSD, ACSS3, ADAM15, ADGRB2, AGBL2, AMIGO3, AMT, ANTXR2, APEH, APOBR, ATP2A1, ATXN2L, AUTS2, BCKDK, BDNF, BEGAIN, BLTP3A, BNC2, BRSK1, BSN, BTRC, C15orf40, C1QTNF4, CALN1, CAMKV, CARS2, CCNT2, CD19, CDHR4, CELF1, CLIP1, CLN3, CMIP, CRIPT, CRTC1, CSPG5, CTBP2, DAG1, DCAF4, DCAKD, DLG4, DNAJC1, DPF3, DRD2, EDEM2, EIF6, FNBP4, FOXP1, FTO, GDF5, GMPPB, GNAT1, GPX1, H2BC5, H4C8, HAS3, HEXIM2, HOMER2, HSD17B12, IGF2BP1, IGSF3, IL27, ILRUN, IP6K1, IPO9, ITIH4, JMJD1C, KAT8, KNTC1, KPTN, LAT, LMOD1, LNP1, MAML3, MAST3, MED21, MLLT10, MON1A, MPV17L2, MSL2, MST1, MST1R, MTCH2, MUSTN1, MYBPC3, MYO16, NAPA, NCK1, NDUFS3, NFATC2IP, NICN1, NMT1, NPAS3, NPC1, NPIPB8, NRBF2, NUP160, NYAP2, OPCML, PABPC4, PCCB, PCDH9, PDE4C, PDE4D, PIK3R2, POU6F2, PPP1R3A, PRSS8, PSMC3, PTGR2, PTPMT1, RABEP2, RAMAC, RAPSN, RBFOX1, RBM5, RBM6, REEP3, RFT1, RHOA, RMC1, RNF123, RNF2, RXRA, SACK1C, SDCCAG8, SEMA3F, SFMBT1, SGF29, SH2B1, SHISA4, SLBP, SLC35G2, SLC39A13, SNRPC, SOX5, SPI1, SPNS1, SRSF10, STAG1, STIMATE, STIMATE-MUSTN1, STX4, SULT1A1, SULT1A2, TCTA, TFAP2B, TGFA, TGFBRAP1, TMEM129, TMEM87A, TRAIP, TRIM38, TTC12, TUFM, UBA7, UBE2O, UQCC1, VDAC2, VKORC1, XRCC3, ZBTB22, ZBTB4, ZBTB7A, ZNF410, ZNF541, ZNF668

Column: 41598_2025_19697_MOESM3_ESM.xlsx-Supplementary_Table_S12-Supplementary_Table_S12_Perform_multi-marker_analysis_on_the_LFPL_genome_using_MAGMA
Genes (1130): AAGAB, AARS1, ABHD12, ABHD15, ABHD17C, ABI2, ABT1, ABTB3, ACAP2, ACMSD, ACO2, ACP2, ADAM10, ADAMTS14, ADAMTSL3, ADAMTSL4, ADARB1, ADCY3, ADCY5, ADCY9, ADGRB1, ADGRB3, ADGRL2, ADK, ADPGK, AGAP1, AGBL2, AGBL4, AGER, AGPAT1, AGPS, AIF1, AK5, AKT3, ALDOA, ALPK3, AMBRA1, AMIGO3, AMN, AMPD3, AMT, ANAPC4, ANGEL2, ANK3, ANKDD1B, ANKFY1, ANKK1, ANKRD13B, ANKRD31, ANKS1A, ANKS1B, ANTXR2, AOC1, AP3M1, APEH, API5, APOBR, APOC1, APOE, ARFGAP3, ARFGEF1, ARFGEF2, ARFRP1, ARHGAP1, ARHGAP15, ARHGEF26, ARHGEF7, ARL13B, ARL15, ARPC1A, ARPC1B, ARPP21, ASAP1, ASB16, ASIC2, ASPHD1, ASXL3, ATF6B, ATG13, ATP2A1, ATP5MC1, ATP5MF, ATP5MF-PTCD1, ATXN2L, ATXN7L3, AUTS2, AXIN1, B3GALT4, BAD, BAG5, BAG6, BAK1, BANK1, BBOX1, BBS4, BBX, BCKDK, BCL11A, BCL11B, BCL2L13, BCL7A, BCL7C, BDNF, BID, BLTP3A, BMAL1, BMPR1B, BNC2, BNIPL, BPTF, BRD3, BRINP3, BSN, BTBD1, BTBD7, BTBD9, BTN2A1, BTN2A2, BUD31, C12orf42, C15orf40, C15orf61, C17orf58, C1QBP, C1QTNF4, C2, C20orf173, C3orf38, C6orf47, CACNA1C, CACNA1D, CACNB2, CACNG2, CACYBP, CADM2, CADPS, CADPS2, CALB2, CALCRL, CALN1, CAMK1D, CAMKK2, CAMKMT, CAMKV, CAMTA1, CAMTA2, CARF, CATSPERZ, CCDC17, CCDC171, CCDC34, CCDC47, CCDC57, CCDC92, CCNE1, CCNH, CCNT2, CD19, CD248, CD79B, CDC14B, CDC26, CDC27, CDC42SE1, CDH13, CDH22, CDH7, CDHR4, CDK11B, CDKAL1, CELF1, CELF4, CENPM, CENPO, CENPW, CEP112, CEP192, CERT1, CFB, CFL1, CGGBP1, CHD6, CHMP3, CHRNE, CHST10, CILP2, CLDN11, CLEC18A, CLIP1, CLN3, CLOCK, CLVS1, CNIH2, CNOT6L, COA8, COBLL1, COL16A1, COPZ2, CORO1A, CORO6, CPD, CPLX1, CPNE1, CPNE3, CPNE4, CPSF4, CPSF6, CREB3L1, CREB3L3, CREBZF, CRIM1, CRIPT, CRTAC1, CRTC1, CSE1L, CSMD1, CSMD2, CSNK2B, CSPG5, CSRNP3, CTBP2, CTF1, CTNNA2, CTNNA3, CTSW, CUTA, CUX1, CYP20A1, CYP21A2, DAB1, DAB2IP, DAG1, DAGLB, DARS1, DAXX, DCAF16, DCAF5, DCAF7, DCAKD, DCC, DCLK1, DDB2, DDX19A, DDX19B, DDX27, DDX42, DENND2B, DGKQ, DGKZ, DHFR2, DHPS, DHRS7B, DHX30, DIS3L, DLG1, DLG2, DLG4, DLST, DMXL2, DNA2, DNAH10, DNAJB4, DNAJC1, DNAJC11, DNAJC13, DNAJC27, DNASE2, DNER, DNM1, DNMT3A, DOC2A, DPF3, DPYD, DPYSL4, DRD2, DSCAM, DUSP6, DXO, DYNC1I2, EBF2, ECM1, EDEM2, EEF2, EFCAB5, EFEMP2, EFHC1, EFNA5, EFR3B, EHBP1L1, EHMT2, EIF2S2, EIF5A2, EIF6, ELAVL4, ENO3, ENO4, ENTPD6, EP300, EPHB1, EPM2A, ERAP1, ERBB4, ERI1, ERP44, ESRP1, ESRRA, ETS2, ETV5, EVX1, EXD2, FAAP100, FAIM2, FAM114A2, FAM120A, FAM13A, FAM228A, FAM228B, FARS2, FAT3, FBXL17, FBXL19, FBXO36, FEZ2, FHIP2B, FHIT, FIBCD1, FIBP, FKBP2, FKBP5, FKBPL, FNBP4, FNDC3B, FNDC5, FNIP2, FOSL1, FOXJ3, FOXN2, FOXO3, FOXP1, FREM1, FSD2, FST, FTO, GABPB2, GALK1, GALNT13, GALNT16, GALNT2, GALNT4, GALNTL6, GATAD2A, GBE1, GCAT, GCNT4, GDF5, GDPD3, GFPT1, GGT7, GH2, GINS1, GIP, GIPC2, GIPR, GIT1, GLIS3, GMDS, GMPPB, GNAI3, GNAT1, GNAT2, GOSR1, GPBP1L1, GPR137, GPR61, GPX1, GRB14, GRIA1, GRID1, GRK4, GRK5, GSDME, GTF3A, GTSE1, GYG1, H1-2, H1-5, H2AC1, H2AC6, H2BC1, H2BC11, H2BC12, H2BC4, H2BC5, H3-3B, H4C3, H4C8, HABP4, HACD2, HAMP, HAPLN4, HCAR1, HCN4, HELLS, HELZ2, HFE, HGFAC, HIGD2B, HIVEP1, HIVEP2, HLA-A, HLA-B, HLA-DRA, HLTF, HMBS, HMGCR, HNF4G, HNRNPD, HNRNPH3, HNRNPR, HOMER2, HOXC4, HOXC5, HOXC6, HPCA, HR, HROB, HS6ST3, HSD17B12, HSD3B7, HSPA1L, HYOU1, ICA1L, IFI30, IGF1R, IGF2BP1, IL12RB1, IL27, ILRUN, IMPDH1, IMPDH2, INCA1, INO80E, INPP4B, IP6K1, IP6K3, IPO9, IQCH, IQCN, ISL1, ITGAL, ITGAX, ITGB6, ITIH4, ITPR3, JADE2, JAKMIP3, JMJD1C, JUND, KAT8, KCNB2, KCNIP4, KCNJ12, KCNK3, KCNMA1, KCTD1, KCTD13, KDM1A, KIAA1755, KIAA2012, KIAA2013, KIFC1, KIT, KLC1, KLC2, KLF16, KLHL21, KLHL26, KLHL27, KLHL29, KLHL32, KNTC1, KPNA2, KRT222, KSR2, L1TD1, L3MBTL2, LACTBL1, LAMA2, LAMB2, LAT, LBH, LCORL, LCT, LCTL, LDB2, LEMD2, LGR4, LIMD2, LIME1, LIN7C, LINGO1, LINGO2, LMOD1, LMX1B, LNPEP, LONRF2, LPP, LRFN2, LRMDA, LRP1, LRP1B, LRRC27, LRRC43, LRRC45, LRRC69, LRRTM3, LSAMP, LSM2, LSM4, LSM6, LSR, LST1, LTBP3, LUZP1, LY6G5B, MADD, MAFA, MAFF, MAGI2, MAML3, MAP2K1, MAP2K2, MAP2K3, MAP2K5, MAP3K11, MAP3K3, MAP4, MAPK3, MAPKAP1, MARK3, MAST1, MAST2, MAST3, MAST4, MAU2, MC4R, MCC, MCL1, MCM6, MECR, MED27, MEF2C, MEF2D, MEGF11, METAP1D, MFAP3, MFSD2B, MIB2, MINK1, MLLT10, MLN, MLXIP, MMD, MON1A, MOV10, MPPED2, MPV17L2, MRPL1, MRPS14, MSI2, MSL2, MSRA, MST1, MST1R, MTCH2, MTHFR, MYBPC3, MYH7B, MYL4, MYO16, MYO18A, MYO1E, MYPN, MYT1, N4BP2L2, NASP, NAV1, NBAS, NBEAL1, NCAN, NCAPG, NCK1, NCKAP5, NCKAP5L, NCOA1, NDST2, NDUFA13, NDUFAF1, NDUFS3, NEBL, NECAB1, NECTIN2, NEGR1, NELFE, NEO1, NEU1, NFAT5, NFATC2IP, NFE2L1, NFE2L2, NFIB, NFS1, NFU1, NHERF2, NHSL3, NIBAN1, NICN1, NIM1K, NINL, NKAIN3, NLGN1, NLRP1, NMT1, NOB1, NOC3L, NOP14, NOTCH4, NOX4, NPAS3, NPC1, NPIPB8, NPLOC4, NPPC, NPW, NQO1, NR1H3, NRBF2, NRG1, NRXN1, NRXN2, NRXN3, NSMCE2, NSRP1, NSUN3, NTHL1, NTM, NTRK2, NUCLEOLIN, NUP160, NUP88, NUPR1, NUSAP1, OIP5, OLA1, OPCML, OR2B2, OSBP2, P2RX4, PACS1, PACSIN1, PAFAH1B2, PAPPA, PATJ, PAX5, PCCB, PCDH15, PCDH17, PCDH9, PCGF3, PCSK1, PCSK7, PDAP1, PDCL2, PDE10A, PDE1C, PDE3A, PDE4B, PDE4C, PDE4D, PDIA2, PDILT, PDPR, PDS5B, PDZRN4, PEPD, PFN1, PGBD1, PGPEP1, PHACTR1, PHF1, PHF13, PHF2, PIAS4, PIEZO1, PIGF, PIK3C3, PIK3R2, PIK3R3, PIP4P2, PKD1, PKHD1, PKP4, PLA2G1B, PLA2G6, PLAGL1, PLCB3, PLCE1, PLCG1, PLCL1, PLEKHA5, PNPO, POC1B, POC1B-GALNT4, POC5, POLK, POMC, POU2F2, POU6F2, PPARD, PPARG, PPFIA3, PPL, PPM1K, PPP1CB, PPP1R36, PPP1R3A, PPP1R3B, PPP2R3A, PPP2R5C, PPP3CA, PPP4C, PPT2, PRDM4, PREPL, PREX1, PRF1, PRIMA1, PRKD1, PRKG1, PRKN, PROS1, PROX2, PRPF3, PRPF4, PRRC2A, PRRC2C, PRRT1, PRSS16, PRSS36, PRSS53, PRSS8, PSCA, PSD4, PSIP1, PSMC3, PSMC5, PSMD9, PSORS1C2, PSPC1, PTCD1, PTCH1, PTK2B, PTPMT1, PTPRCAP, PTPRD, PTPRE, PTPRN2, PTPRO, PTPRU, PTRHD1, PURG, PWP1, PYGB, QPCTL, R3HDM1, RAB1B, RAB26, RAB27B, RABEP1, RABEP2, RABGAP1L, RAC1, RAD52, RALY, RALYL, RAMAC, RANBP17, RANGAP1, RAPH1, RAPSN, RASA1, RASA2, RASGEF1C, RBFOX1, RBM12, RBM5, RBM6, RBMS1, RBMS3, RC3H1, RCAN2, REEP3, RERE, RERG, REV3L, REXO1, RFXANK, RGS12, RGS17, RHOA, RHOQ, RIC1, RIIAD1, RILPL1, RILPL2, RIN3, RIOK3, RMC1, RMDN1, RNF103, RNF103-CHMP3, RNF123, RNF183, RNF19B, RNF216, RNF5, ROBO2, RORA, RPAIN, RPL37A, RPL4, RPRD2, RPS18, RPS6KB2, RPS6KC1, RPS6KL1, RPTOR, RSBN1L, RSPH6A, RSRC1, RSRC2, RTEL1, RTF1, RTN1, RTN4, RTN4RL1, RUFY1, RUNX1, S100PBP, SACK1C, SAMD8, SBF2, SBK1, SCAND1, SCAND3, SCG3, SCGN, SCN1A, SCN2A, SCYL1, SDCCAG8, SEC16B, SEC24C, SEH1L, SEMA3F, SEMA6C, SEMA6D, SENP6, SEPSECS, SERGEF, SERINC5, SERPINC1, SETBP1, SETD1A, SGCZ, SGF29, SH2B1, SH3GL3, SHISA4, SHOX2, SHPRH, SHTN1, SIDT2, SIK3, SIRT4, SKAP1, SKIC2, SKIDA1, SKOR1, SLC12A2, SLC14A2, SLC17A1, SLC17A2, SLC17A3, SLC17A4, SLC22A12, SLC25A12, SLC25A37, SLC26A1, SLC27A4, SLC28A1, SLC2A2, SLC2A4RG, SLC30A10, SLC31A1, SLC35D4, SLC35E2B, SLC35G2, SLC39A13, SLC39A8, SLC3A1, SLC4A1, SLC4A10, SLC5A11, SLC60A2, SLC6A4, SLC7A13, SLIT2, SMAD3, SMAD6, SMARCC1, SMARCD2, SNAPC3, SNAPC5, SNRNP35, SNRPC, SNRPD2, SNX32, SOCS5, SORCS3, SOX5, SPACA9, SPAG7, SPHKAP, SPI1, SPMIP2, SPNS1, SPOCK1, SRD5A3, SRGAP1, SSBP3, SSH2, ST3GAL2, STAG1, STAT6, STAU1, STK24, STK32C, STK33, STMN3, STOML1, STPG4, STRADA, STX19, STX1B, STX4, SUGCT, SUGP1, SULT1A1, SULT1A2, SWI5, SYMPK, SYNGAP1, SYT14, TACO1, TAFA2, TAGLN, TAL1, TAOK2, TAPBP, TARS2, TBC1D12, TBX6, TCF7L2, TCP11, TCTA, TEAD1, TEAD3, TENM2, TERF2, TET1, TEX10, TEX29, TEX46, TFAP2B, TFPI, TGFBRAP1, THADA, THAP3, THSD7B, TIGD2, TIMM17A, TIMP4, TIPIN, TLCD3B, TLX3, TM4SF19, TM6SF2, TMEM11, TMEM151A, TMEM161B, TMEM163, TMEM165, TMEM184B, TMEM219, TMEM60, TMEM69, TMUB2, TNC, TNFAIP8, TNFRSF14, TNFRSF6B, TNRC6A, TNRC6B, TNXB, TOMM40, TOP1, TOX, TRAF3, TRAF7, TRAIP, TRAM2, TRIB2, TRIM13, TRIM31, TRIM38, TRIM47, TRIM65, TRIM66, TRIM73, TRIOBP, TRIP12, TRMT61A, TRMU, TRPC4AP, TRPS1, TRPT1, TSC2, TSHZ2, TSKU, TSNARE1, TSPAN9, TSSK6, TTC12, TTC17, TTC36, TTC38, TTC7A, TTLL11, TTLL6, TUFM, TULP1, UBA7, UBASH3B, UBE2G1, UBN1, UBR2, UBTF, UBXN4, UBXN7, UNC5C, UNC79, UNK, UQCC1, UQCC2, VAX1, VEGFA, VKORC1, VPS11, WBP2, WDR12, WDR46, WHR1, WRN, WSCD2, WWC1, WWP1, WWP2, XKR6, XRCC3, YARS1, YBX2, YJEFN3, YLPM1, YPEL3, ZBED8L, ZBTB20, ZBTB22, ZBTB37, ZBTB46, ZBTB48, ZBTB7A, ZBTB9, ZC3H4, ZCCHC14, ZCCHC7, ZCCHC8, ZDHHC21, ZFHX3, ZFP41, ZFPM2, ZGPAT, ZHX3, ZKSCAN3, ZKSCAN4, ZKSCAN5, ZMIZ1, ZMIZ2, ZNF101, ZNF12, ZNF232, ZNF322, ZNF536, ZNF646, ZNF654, ZNF655, ZNF664, ZNF668, ZNF747, ZNF76, ZNF768, ZNF789, ZNF839, ZNF853, ZSCAN12, ZSCAN2, ZSCAN31, ZSWIM8, ZWILCH, ZZEF1

Column: 41598_2025_19697_MOESM3_ESM.xlsx-Supplementary_Table_S12-Unnamed_9
Genes (1145): AAGAB, AARS1, ABHD12, ABHD15, ABHD17C, ABI2, ABT1, ABTB3, ACAP2, ACMSD, ACO2, ACP2, ADAM10, ADAMTS14, ADAMTSL3, ADAMTSL4, ADARB1, ADCY3, ADCY5, ADCY9, ADGRB1, ADGRB3, ADGRL2, ADK, ADPGK, AGAP1, AGBL2, AGBL4, AGER, AGPAT1, AGPS, AIF1, AK5, AKT3, ALDOA, ALPK3, AMBRA1, AMIGO3, AMN, AMPD3, AMT, ANAPC4, ANGEL2, ANK3, ANKDD1B, ANKFY1, ANKK1, ANKRD13B, ANKRD31, ANKS1A, ANKS1B, ANTXR2, AOC1, AP3M1, APEH, API5, APOBR, APOC1, APOE, ARFGAP3, ARFGEF1, ARFGEF2, ARFRP1, ARHGAP1, ARHGAP15, ARHGEF26, ARHGEF7, ARL13B, ARL15, ARPC1A, ARPC1B, ARPP21, ASAP1, ASB16, ASIC2, ASPHD1, ASXL3, ATF6B, ATG13, ATP2A1, ATP5MC1, ATP5MF, ATP5MF-PTCD1, ATXN2L, ATXN7L3, AUTS2, AXIN1, B3GALT4, BAD, BAG5, BAG6, BAK1, BANK1, BBOX1, BBS4, BBX, BCKDK, BCL11A, BCL11B, BCL2L13, BCL7A, BCL7C, BDNF, BID, BLTP3A, BMAL1, BMPR1B, BNC2, BNIPL, BPTF, BRD3, BRINP3, BSN, BTBD1, BTBD7, BTBD9, BTN2A1, BTN2A2, BUD31, C12orf42, C15orf40, C15orf61, C17orf58, C1QBP, C1QTNF4, C2, C20orf173, C3orf38, C6orf47, CACNA1C, CACNA1D, CACNB2, CACNG2, CACYBP, CADM2, CADPS, CADPS2, CALB2, CALCRL, CALN1, CAMK1D, CAMKK2, CAMKMT, CAMKV, CAMTA1, CAMTA2, CARF, CATSPERZ, CCDC17, CCDC171, CCDC34, CCDC47, CCDC57, CCDC92, CCNE1, CCNH, CCNT2, CD19, CD248, CD79B, CDC14B, CDC26, CDC27, CDC42SE1, CDH13, CDH22, CDH7, CDHR4, CDK11B, CDKAL1, CELF1, CELF4, CENPM, CENPO, CENPW, CEP112, CEP192, CERT1, CFB, CFL1, CGGBP1, CHD6, CHMP3, CHRNE, CHST10, CILP2, CLDN11, CLEC18A, CLIP1, CLN3, CLOCK, CLVS1, CNIH2, CNOT6L, COA8, COBLL1, COL16A1, COPZ2, CORO1A, CORO6, CPD, CPLX1, CPNE1, CPNE3, CPNE4, CPSF4, CPSF6, CREB3L1, CREB3L3, CREBZF, CRIM1, CRIPT, CRTAC1, CRTC1, CSE1L, CSMD1, CSMD2, CSNK2B, CSPG5, CSRNP3, CTBP2, CTF1, CTNNA2, CTNNA3, CTSW, CUTA, CUX1, CYP20A1, CYP21A2, DAB1, DAB2IP, DAG1, DAGLB, DARS1, DAXX, DCAF16, DCAF5, DCAF7, DCAKD, DCC, DCLK1, DDB2, DDX19A, DDX19B, DDX27, DDX42, DENND2B, DGKQ, DGKZ, DHFR2, DHPS, DHRS11, DHRS7B, DHX30, DIS3L, DLG1, DLG2, DLG4, DLST, DMXL2, DNA2, DNAH10, DNAJB4, DNAJC1, DNAJC11, DNAJC13, DNAJC27, DNASE2, DNER, DNM1, DNMT3A, DOC2A, DPF3, DPYD, DPYSL4, DRD2, DSCAM, DUSP6, DXO, DYNC1I2, EBF2, ECM1, EDEM2, EEF2, EFCAB5, EFEMP2, EFHC1, EFNA5, EFR3B, EHBP1L1, EHMT2, EIF2S2, EIF5A2, EIF6, ELAVL4, ENO3, ENO4, ENTPD6, EP300, EPHB1, EPM2A, ERAP1, ERBB4, ERI1, ERP44, ESRP1, ESRRA, ETS2, ETV5, EVX1, EXD2, FAAP100, FAIM2, FAM114A2, FAM120A, FAM13A, FAM228A, FAM228B, FARS2, FAT3, FBXL17, FBXL19, FBXO36, FEZ2, FHIP2B, FHIT, FIBCD1, FIBP, FKBP2, FKBP5, FKBPL, FNBP4, FNDC3B, FNDC5, FNIP2, FOSL1, FOXJ3, FOXN2, FOXO3, FOXP1, FREM1, FSD2, FST, FTO, GABPB2, GALK1, GALNT13, GALNT16, GALNT2, GALNT4, GALNTL6, GATAD2A, GBE1, GCAT, GCNT4, GDF5, GDPD3, GFPT1, GGNBP2, GGT7, GH2, GINS1, GIP, GIPC2, GIPR, GIT1, GLIS3, GMDS, GMPPB, GNAI3, GNAT1, GNAT2, GOSR1, GPBP1L1, GPR137, GPR61, GPX1, GRB14, GRIA1, GRID1, GRK4, GRK5, GSDME, GTF2I, GTF3A, GTSE1, GYG1, H1-2, H1-5, H2AC1, H2AC12, H2AC16, H2AC6, H2BC1, H2BC11, H2BC12, H2BC5, H3-3B, H3C3, H4C2, H4C3, H4C8, HABP4, HACD2, HAMP, HAPLN4, HCAR1, HCN4, HELLS, HELZ2, HFE, HGFAC, HIGD2B, HIVEP1, HIVEP2, HLA-A, HLA-B, HLA-DRA, HLTF, HMBS, HMGCR, HNF4G, HNRNPD, HNRNPH3, HNRNPR, HOMER2, HOXC4, HOXC5, HOXC6, HPCA, HR, HROB, HS6ST3, HSD17B12, HSD3B7, HSPA1L, HYOU1, ICA1L, IFI30, IGF1R, IGF2BP1, IL12RB1, IL27, ILRUN, IMPDH1, IMPDH2, INCA1, INO80E, INPP4B, IP6K1, IP6K3, IPO9, IQCH, IQCN, ISL1, ITGAL, ITGAX, ITGB6, ITIH4, ITPR3, JADE2, JAKMIP3, JMJD1C, JUND, KAT8, KCNB2, KCNIP4, KCNJ12, KCNK3, KCNMA1, KCTD1, KCTD13, KDM1A, KIAA1755, KIAA2013, KIFC1, KIT, KLC1, KLC2, KLF16, KLHL21, KLHL26, KLHL27, KLHL29, KLHL32, KNTC1, KPNA2, KRT222, KSR2, L1TD1, L3MBTL2, LACTBL1, LAMA2, LAMB2, LAT, LBH, LCORL, LCT, LCTL, LDB2, LEMD2, LGR4, LIMD2, LIME1, LIN7C, LINGO1, LINGO2, LMOD1, LMX1B, LNPEP, LONRF2, LPP, LRFN2, LRMDA, LRP1, LRP1B, LRRC27, LRRC43, LRRC45, LRRC69, LRRTM3, LSAMP, LSM2, LSM4, LSM6, LSR, LST1, LTBP3, LUZP1, LY6G5B, MADD, MAFA, MAFF, MAGI2, MAML3, MAP2K1, MAP2K2, MAP2K3, MAP2K5, MAP3K11, MAP3K3, MAP4, MAPK3, MAPKAP1, MARK3, MAST1, MAST2, MAST3, MAST4, MAU2, MC4R, MCC, MCL1, MCM6, MECR, MED27, MEF2C, MEF2D, MEGF11, METAP1D, MFAP3, MFSD2B, MIB2, MINK1, MLLT10, MLN, MLXIP, MMD, MON1A, MOV10, MPPED2, MPV17L2, MRM1, MRPL1, MRPS14, MSI2, MSL2, MSRA, MST1, MST1R, MTCH2, MTHFR, MYBPC3, MYH7B, MYL4, MYO16, MYO18A, MYO19, MYO1E, MYPN, MYT1, N4BP2L2, NASP, NATD1, NAV1, NBAS, NBEAL1, NCAN, NCAPG, NCK1, NCKAP5, NCKAP5L, NCOA1, NDST2, NDUFA13, NDUFAF1, NDUFS3, NEBL, NECAB1, NECTIN2, NEGR1, NELFE, NEO1, NEU1, NFAT5, NFATC2IP, NFE2L1, NFE2L2, NFIB, NFS1, NFU1, NHERF2, NHSL3, NIBAN1, NICN1, NIM1K, NINL, NKAIN3, NLGN1, NLRP1, NMT1, NOB1, NOC3L, NOL12, NOP14, NOTCH4, NOX4, NPAS3, NPC1, NPIPB8, NPLOC4, NPPC, NPW, NQO1, NR1H3, NRBF2, NRG1, NRXN1, NRXN2, NRXN3, NSMCE2, NSRP1, NSUN3, NTHL1, NTM, NTRK2, NUCLEOLIN, NUDT18, NUP160, NUP88, NUPR1, NUSAP1, OIP5, OLA1, OPCML, OR2B2, OSBP2, P2RX4, PACS1, PACSIN1, PAFAH1B2, PAPPA, PATJ, PAX5, PCCB, PCDH15, PCDH17, PCDH9, PCGF3, PCSK1, PCSK7, PDAP1, PDCL2, PDE10A, PDE1C, PDE3A, PDE4B, PDE4C, PDE4D, PDIA2, PDILT, PDPR, PDS5B, PDZRN4, PEPD, PFN1, PGBD1, PGPEP1, PHACTR1, PHF1, PHF13, PHF2, PIAS4, PIEZO1, PIGF, PIGW, PIK3C3, PIK3R2, PIK3R3, PIP4P2, PKD1, PKHD1, PKP4, PLA2G1B, PLA2G6, PLAGL1, PLCB3, PLCE1, PLCG1, PLCL1, PLEKHA5, PNPO, POC1B, POC1B-GALNT4, POC5, POLK, POM121C, POMC, POU2F2, POU6F2, PPARD, PPARG, PPFIA3, PPL, PPM1K, PPP1CB, PPP1R36, PPP1R3A, PPP1R3B, PPP2R3A, PPP2R5C, PPP3CA, PPP4C, PPT2, PRDM4, PREPL, PREX1, PRF1, PRIMA1, PRKD1, PRKG1, PRKN, PROS1, PROX2, PRPF3, PRPF4, PRRC2A, PRRC2C, PRRT1, PRSS16, PRSS36, PRSS53, PRSS8, PSCA, PSD4, PSIP1, PSMC3, PSMC5, PSMD9, PSORS1C2, PSPC1, PTCD1, PTCH1, PTK2B, PTPMT1, PTPRCAP, PTPRD, PTPRE, PTPRN2, PTPRO, PTPRU, PTRHD1, PURG, PWP1, PYGB, QPCTL, R3HDM1, RAB1B, RAB26, RAB27B, RABEP1, RABEP2, RABGAP1L, RAC1, RAD52, RALY, RALYL, RAMAC, RANBP17, RANGAP1, RAPH1, RAPSN, RASA1, RASA2, RASGEF1C, RBFOX1, RBM12, RBM5, RBM6, RBMS1, RBMS3, RC3H1, RCAN2, RCC1L, REEP3, RERE, RERG, REV3L, REXO1, RFLNA, RFXANK, RGS12, RGS17, RHOA, RHOQ, RIC1, RIIAD1, RILPL1, RILPL2, RIN3, RIOK3, RMC1, RMDN1, RNF103, RNF103-CHMP3, RNF123, RNF183, RNF19B, RNF216, RNF5, ROBO2, RORA, RPAIN, RPL37A, RPL4, RPRD2, RPS18, RPS6KB2, RPS6KC1, RPS6KL1, RPTOR, RSBN1L, RSPH6A, RSRC1, RSRC2, RTEL1, RTF1, RTN1, RTN4, RTN4RL1, RUFY1, RUNX1, S100PBP, SACK1C, SAMD8, SBF2, SBK1, SCAND1, SCAND3, SCG3, SCGN, SCN1A, SCN2A, SCYL1, SDCCAG8, SEC16B, SEC24C, SEH1L, SEMA3F, SEMA6C, SEMA6D, SENP6, SEPSECS, SERGEF, SERINC5, SERPINC1, SETBP1, SETD1A, SGCZ, SGF29, SH2B1, SH3GL3, SHISA4, SHOX2, SHPRH, SHTN1, SIDT2, SIK3, SIRT4, SKAP1, SKIC2, SKIDA1, SKOR1, SLC12A2, SLC14A2, SLC17A1, SLC17A2, SLC17A3, SLC17A4, SLC22A12, SLC25A12, SLC25A37, SLC26A1, SLC27A4, SLC28A1, SLC2A2, SLC2A4RG, SLC30A10, SLC31A1, SLC35D4, SLC35E2B, SLC35G2, SLC39A13, SLC39A8, SLC3A1, SLC4A1, SLC4A10, SLC5A11, SLC60A2, SLC6A4, SLC7A13, SLIT2, SMAD3, SMAD6, SMARCC1, SMARCD2, SNAPC3, SNAPC5, SNRNP35, SNRPC, SNRPD2, SNX32, SOCS5, SORCS3, SOX5, SPACA9, SPAG7, SPHKAP, SPI1, SPMIP2, SPNS1, SPOCK1, SRD5A3, SRGAP1, SSBP3, SSH2, ST3GAL2, STAG1, STAT6, STAU1, STK24, STK32C, STK33, STMN3, STOML1, STPG4, STRADA, STX19, STX1B, STX4, SUGCT, SUGP1, SULT1A1, SULT1A2, SWI5, SYMPK, SYNGAP1, SYT14, TACO1, TAFA2, TAGLN, TAL1, TAOK2, TAPBP, TARS2, TBC1D12, TBX6, TCF7L2, TCP11, TCTA, TEAD1, TEAD3, TENM2, TERF2, TET1, TEX10, TEX29, TEX46, TFAP2B, TFPI, TGFBRAP1, THADA, THAP3, THSD7B, TIGD2, TIMM17A, TIMP4, TIPIN, TLCD3B, TLX3, TM4SF19, TM6SF2, TMEM11, TMEM151A, TMEM161B, TMEM163, TMEM165, TMEM184B, TMEM219, TMEM60, TMEM69, TMUB2, TNC, TNFAIP8, TNFRSF14, TNFRSF6B, TNRC6A, TNRC6B, TNXB, TOMM40, TOP1, TOX, TRAF3, TRAF7, TRAIP, TRAM2, TRIB2, TRIM13, TRIM31, TRIM38, TRIM47, TRIM65, TRIM66, TRIM73, TRIOBP, TRIP12, TRMT61A, TRMU, TRPC4AP, TRPS1, TRPT1, TSC2, TSHZ2, TSKU, TSNARE1, TSPAN9, TSSK6, TTC12, TTC17, TTC36, TTC38, TTC7A, TTLL11, TTLL6, TUFM, TULP1, UBA7, UBASH3B, UBE2G1, UBN1, UBR2, UBTF, UBXN4, UBXN7, UNC5C, UNC79, UNK, UQCC1, UQCC2, VAX1, VEGFA, VKORC1, VPS11, WBP2, WDR12, WDR46, WHR1, WRN, WSCD2, WWC1, WWP1, WWP2, XKR6, XRCC3, YARS1, YBX2, YJEFN3, YLPM1, YPEL3, ZBED8L, ZBTB20, ZBTB22, ZBTB37, ZBTB46, ZBTB48, ZBTB7A, ZBTB9, ZC3H4, ZCCHC14, ZCCHC7, ZCCHC8, ZDHHC21, ZFHX3, ZFP41, ZFPM2, ZGPAT, ZHX3, ZKSCAN3, ZKSCAN4, ZKSCAN5, ZMIZ1, ZMIZ2, ZNF101, ZNF12, ZNF232, ZNF322, ZNF536, ZNF646, ZNF654, ZNF655, ZNF664, ZNF668, ZNF747, ZNF76, ZNF768, ZNF789, ZNF839, ZNF853, ZNHIT3, ZSCAN12, ZSCAN2, ZSCAN31, ZSWIM8, ZWILCH, ZZEF1

Column: 41598_2025_19697_MOESM3_ESM.xlsx-Supplementary_Table_S13-Supplementary_Table_S13_Perform_multi-marker_analysis_on_the_LFPR_genome_using_MAGMA
Genes (1123): AAGAB, AARS1, ABHD12, ABHD15, ABHD17C, ABI2, ABT1, ABTB3, ACMSD, ACO2, ACOXL, ACP2, ADAM10, ADAMTS14, ADAMTSL3, ADAMTSL4, ADARB1, ADCY3, ADCY5, ADCY9, ADGRB1, ADGRB2, ADGRB3, ADGRL2, ADK, ADPGK, AFF3, AGAP1, AGBL2, AGBL4, AGER, AGPAT1, AGPS, AIF1, AK5, ALPK3, AMBRA1, AMIGO3, AMPD3, AMT, ANAPC4, ANGEL2, ANK3, ANKDD1B, ANKFY1, ANKK1, ANKRD13B, ANKRD31, ANKS1A, ANKS1B, ANO1, ANTXR2, AOC1, AP3M1, APEH, API5, APOBR, APOC1, APOE, ARFGAP3, ARFGEF2, ARFRP1, ARHGAP1, ARHGAP15, ARHGEF26, ARHGEF7, ARL13B, ARL14EP, ARL15, ARPC1A, ARPC1B, ARPP21, ARRDC2, ASAP1, ASB16, ASIC2, ASPHD1, ASXL3, ATF6B, ATP2A1, ATP5MC1, ATP5MF, ATP5MF-PTCD1, ATXN2L, ATXN7L3, AUTS2, AXIN1, B3GALT4, BAD, BAG6, BAK1, BANK1, BARX1, BBOX1, BBS4, BBX, BCKDK, BCL11A, BCL11B, BCL2L13, BCL7A, BCL7C, BDNF, BID, BLTP3A, BMAL1, BMPR1B, BNC2, BNIPL, BPTF, BRD3, BRINP3, BSN, BTBD7, BTBD9, BTN2A1, BUD31, C12orf42, C15orf40, C15orf61, C17orf58, C1QBP, C1QTNF4, C2, C20orf173, C3orf38, C6orf47, C6orf62, CACNA1C, CACNA1D, CACNB2, CACNG2, CACYBP, CADM2, CADPS, CADPS2, CALB2, CALCRL, CALN1, CAMK1D, CAMKK2, CAMKMT, CAMKV, CAMTA1, CAMTA2, CAPZA1, CARF, CATSPERZ, CCDC17, CCDC171, CCDC34, CCDC47, CCDC57, CCDC92, CCNE1, CCNH, CCNT2, CD19, CD248, CD79B, CDC14B, CDC26, CDC27, CDC42SE1, CDH13, CDH22, CDH7, CDHR4, CDK11B, CDKAL1, CELF1, CELF4, CENPM, CENPO, CENPW, CEP112, CEP192, CEP250, CERT1, CFB, CFL1, CGGBP1, CHD6, CHMP3, CHP1, CHRNE, CHST10, CILP2, CLDN11, CLDN7, CLEC18A, CLIP1, CLN3, CLOCK, CLVS1, CNIH2, CNOT6L, COBLL1, COL16A1, COL1A2, COPZ2, CORO1A, CORO6, CPD, CPLX1, CPLX3, CPNE1, CPNE3, CPNE4, CPSF4, CPSF6, CREB3L1, CREB3L3, CREBZF, CRIM1, CRIPT, CRTAC1, CRTC1, CSE1L, CSMD1, CSMD2, CSPG5, CSRNP3, CTBP2, CTF1, CTNNA2, CTNNA3, CTSW, CUTA, CYP20A1, CYP21A2, DAB1, DAB2IP, DAG1, DARS1, DAXX, DCAF16, DCAF5, DCAF7, DCAKD, DCC, DCLK1, DDB2, DDX19A, DDX19B, DDX27, DDX42, DENND2B, DGKQ, DGKZ, DHFR2, DHPS, DHX30, DHX36, DIABLO, DIS3L, DLG2, DLG4, DLST, DMXL2, DNAH10, DNAJC1, DNAJC11, DNAJC13, DNAJC27, DNASE2, DNER, DNM1, DNMT3A, DOC2A, DOCK1, DPYD, DPYSL4, DRD2, DSCAM, DXO, DYNC1I2, E2F3, EBF1, EBF2, ECM1, EDEM2, EEF2, EFCAB5, EFHC1, EFNA5, EFR3B, EHBP1L1, EHMT2, EIF2S2, EIF5A2, EIF5B, EIF6, ELAVL4, ELP5, ENO3, ENO4, ENSA, ENTPD6, EP300, EPHA3, EPHB1, ERAP1, ERBB4, ERI1, ERP44, ESRP1, ESRRA, ETS2, ETV5, EVX1, EXD2, FAAP100, FAIM2, FAM114A2, FAM120A, FAM13A, FAM177B, FAM228A, FAM228B, FARP1, FARS2, FAT3, FBLN7, FBXL17, FBXL19, FBXO36, FEZ2, FHIP2B, FHIT, FIBCD1, FIBP, FKBP2, FKBP5, FKBPL, FNBP4, FNDC3B, FNDC5, FNIP2, FOSL1, FOXJ3, FOXN2, FOXO3, FOXP1, FREM1, FST, FTO, FUT9, GABPB2, GALK1, GALNT13, GALNT16, GALNT2, GALNT4, GALNTL6, GATAD2A, GCAT, GCNT4, GDF5, GGT7, GH2, GINS1, GIPC2, GIPR, GIT1, GLIS3, GMDS, GMPPB, GNAI3, GNAT1, GNAT2, GOSR1, GPBP1L1, GPR137, GPR61, GPX1, GRB14, GRIA1, GRID1, GRK4, GRK5, GSDME, GTF3A, GTSE1, GYG1, H1-2, H2AC1, H2AC6, H2BC1, H2BC11, H2BC12, H2BC4, H2BC5, H3-3B, H4C3, H4C8, HABP4, HACD2, HCAR1, HCN4, HELLS, HELZ2, HFE, HIGD2B, HIVEP1, HIVEP2, HLA-DRA, HLA-DRB1, HLTF, HMBS, HMGCR, HNF4G, HNRNPD, HNRNPH3, HNRNPR, HOMER2, HOXA9, HOXC4, HOXC5, HOXC6, HPCA, HR, HROB, HS6ST3, HSD17B12, HSD3B7, HSPA1L, HTR4, HYOU1, ICA1L, IFI30, IGF1R, IGF2BP1, IL12RB1, IL27, ILRUN, IMPDH1, IMPDH2, INCA1, INO80E, INPP4B, IP6K1, IP6K3, IPO9, IQCH, IQCN, ITGAL, ITGAX, ITGB6, ITIH4, ITPR3, JADE2, JAKMIP3, JMJD1C, JUND, KAT8, KCNB2, KCNIP4, KCNJ12, KCNK2, KCNK3, KCNMA1, KCNRG, KCTD1, KCTD13, KDM1A, KIAA1755, KIAA2012, KIAA2013, KIF18A, KIFC1, KIT, KLC2, KLF16, KLHL21, KLHL26, KLHL27, KLHL29, KLHL32, KNTC1, KPNA2, KRT222, KSR2, L1TD1, L3MBTL2, LACTBL1, LAMA2, LAMB2, LAT, LBH, LCORL, LCT, LCTL, LEMD2, LGR4, LIMD2, LIME1, LIN7C, LINGO2, LMOD1, LMX1B, LNPEP, LONRF2, LPP, LRFN2, LRMDA, LRP1B, LRRC43, LRRC45, LRRC69, LRRTM3, LSAMP, LSM2, LSM6, LSR, LTBP3, LUZP1, LY6G5B, MACROD2, MADD, MAFF, MAGI2, MAML3, MAP2K1, MAP2K2, MAP2K3, MAP2K5, MAP3K11, MAP3K3, MAP4, MAPK3, MAPK6, MARK3, MAST1, MAST2, MAST3, MAU2, MC4R, MCC, MCL1, MCM6, MECR, MED27, MEF2C, MEF2D, MEGF11, METAP1D, MFAP3, MFHAS1, MFSD2B, MIA3, MIB2, MINK1, MIS12, MLLT10, MLN, MLXIP, MMD, MON1A, MOV10, MPPED2, MPV17L2, MRPL1, MRPL11, MRPL28, MRPS14, MSI2, MSL2, MSRA, MST1, MST1R, MTA3, MTCH2, MTHFR, MYBPC3, MYH7B, MYL4, MYO16, MYO1E, MYPN, MYT1, N4BP2L2, NASP, NAV1, NBAS, NBEAL1, NCAM1, NCAN, NCAPG, NCK1, NCKAP5, NCKAP5L, NCOA1, NDUFA13, NDUFAF1, NDUFS3, NEBL, NECAB1, NECTIN2, NEGR1, NELFE, NEO1, NEU1, NFAT5, NFATC2IP, NFE2L1, NFE2L2, NFIB, NFS1, NFU1, NHERF2, NHSL3, NIBAN1, NICN1, NIM1K, NINL, NKAIN3, NLGN1, NLRP1, NMT1, NOB1, NOC3L, NOVA1, NOX4, NPAS3, NPC1, NPIPB8, NPLOC4, NQO1, NR0B2, NR1H3, NRBF2, NRG1, NRXN1, NRXN2, NRXN3, NSMCE2, NSRP1, NSUN3, NTHL1, NTM, NTRK2, NUCLEOLIN, NUP160, NUP88, NUPR1, NUSAP1, OIP5, OLA1, ONECUT1, OPCML, P2RX4, PACS1, PACSIN1, PAFAH1B2, PAPPA, PAQR7, PARD3B, PATJ, PAX5, PCCB, PCDH15, PCDH17, PCDH9, PCGF3, PCSK1, PCSK7, PDAP1, PDCL2, PDE10A, PDE1C, PDE3A, PDE4B, PDE4C, PDE4D, PDIA2, PDILT, PDPR, PDS5B, PDZRN4, PEPD, PFN1, PGPEP1, PHACTR1, PHF1, PHF13, PHF2, PHF23, PIAS4, PIEZO1, PIGF, PIK3C3, PIK3R2, PIK3R3, PIP4P2, PKD1, PKHD1, PKP4, PLA2G1B, PLA2G6, PLCB3, PLCE1, PLCG1, PLEKHA5, PLEKHA6, PLOD1, PNPO, POC1B, POC1B-GALNT4, POC5, POLK, POMC, POU6F2, PPARD, PPARG, PPFIA3, PPL, PPM1K, PPP1R36, PPP1R3A, PPP1R3B, PPP2R3A, PPP2R5C, PPP3CA, PPT2, PRDM4, PREPL, PREX1, PRF1, PRIMA1, PRKD1, PRKG1, PRKN, PROS1, PROX2, PRPF3, PRPF4, PRRC2A, PRRC2C, PRRT1, PRSS36, PRSS53, PRSS8, PSCA, PSD4, PSIP1, PSMC3, PSMC5, PSMD9, PSORS1C2, PSPC1, PTBP2, PTCD1, PTCH1, PTK2B, PTPMT1, PTPRCAP, PTPRD, PTPRN2, PTPRU, PTRHD1, PURG, PWP1, PYGB, QPCTL, R3HDM1, RAB1B, RAB26, RAB27B, RAB3A, RABEP1, RABEP2, RABGAP1L, RAD52, RALY, RALYL, RAMAC, RANBP17, RANGAP1, RAPH1, RAPSN, RASA1, RASA2, RASGEF1C, RBFOX1, RBM12, RBM5, RBM6, RBMS1, RBMS3, RC3H1, RCAN2, REEP3, RERE, RERG, REV3L, RFWD3, RFXANK, RGS12, RHOA, RHOC, RHOQ, RILPL1, RILPL2, RIN3, RIOK3, RIT2, RMC1, RMDN1, RNF103, RNF103-CHMP3, RNF123, RNF183, RNF216, RNF4, RNF5, ROBO2, RORA, RPAIN, RPL37A, RPL4, RPRD2, RPS18, RPS6KB2, RPS6KC1, RPS6KL1, RPTOR, RSBN1L, RSPH6A, RSRC1, RSRC2, RTEL1, RTF1, RTN1, RTN4, RTN4RL1, RUFY1, RUNX1, S100PBP, SACK1C, SAMD8, SBF2, SBK1, SCAND1, SCAND3, SCG3, SCGN, SCN1A, SCN2A, SCYL1, SDCCAG8, SEC11A, SEC16B, SEC24C, SEH1L, SEMA3F, SEMA6C, SEMA6D, SENP6, SEPSECS, SERPINC1, SETBP1, SETD1A, SGCZ, SGF29, SH2B1, SH3GL3, SHISA4, SHOX2, SHPRH, SHTN1, SIDT2, SIK3, SIRT4, SKAP1, SKIC2, SKIDA1, SKOR1, SLC12A2, SLC14A2, SLC17A1, SLC17A2, SLC17A3, SLC17A4, SLC22A12, SLC25A12, SLC25A37, SLC26A1, SLC26A7, SLC27A4, SLC28A1, SLC2A2, SLC2A4, SLC2A4RG, SLC31A1, SLC35D4, SLC35E2B, SLC35G2, SLC39A13, SLC39A8, SLC3A1, SLC4A1, SLC4A10, SLC60A2, SLC6A4, SLC7A13, SLIT2, SMAD3, SMAD6, SMARCD2, SNAPC3, SNAPC5, SNRNP35, SNRPC, SNRPD2, SNX32, SOCS5, SOX5, SPAG7, SPHKAP, SPI1, SPMIP2, SPNS1, SPOCK1, SPRYD7, SRD5A3, SRGAP3, SSH2, ST3GAL2, ST7L, STAG1, STAT6, STAU1, STK24, STK32C, STK33, STOML1, STPG4, STRADA, STX19, STX1B, STX4, SUGCT, SUGP1, SULT1A1, SULT1A2, SWI5, SYMPK, SYNGAP1, SYT14, TACO1, TAFA2, TAGLN, TAL1, TAOK2, TAPBP, TARS2, TBC1D12, TCF7L2, TCTA, TEAD1, TEAD3, TENM2, TENM3, TERF2, TET1, TEX10, TEX29, TEX46, TFAP2B, TFPI, TGFBRAP1, THADA, THAP3, THRB, THSD7B, TIGD2, TIMM17A, TIMP4, TIPIN, TLCD3B, TLX3, TM4SF19, TM6SF2, TMEM11, TMEM151A, TMEM161B, TMEM163, TMEM165, TMEM184B, TMEM219, TMEM59L, TMEM60, TMEM69, TMOD2, TMUB2, TNC, TNFAIP8, TNFRSF6B, TNKS, TNRC6A, TNRC6B, TNXB, TOMM40, TOP1, TOX, TRAF3, TRAF7, TRAIP, TRAM2, TRIB2, TRIM13, TRIM31, TRIM38, TRIM47, TRIM65, TRIM66, TRIM73, TRIOBP, TRIP12, TRPC4AP, TRPM3, TRPS1, TRPT1, TSBP1, TSC2, TSHZ2, TSKU, TSNARE1, TSPAN9, TTC12, TTC17, TTC36, TTC7A, TTLL11, TTLL6, TTLL7, TUFM, TULP1, TXNDC9, UBA7, UBASH3B, UBE2G1, UBN1, UBR2, UBTF, UBXN4, UBXN7, UNC5C, UNC79, UNK, UQCC1, UQCC2, VAX1, VEGFA, VKORC1, VPS11, VPS33A, WBP2, WDR12, WDR46, WDR73, WHR1, WNT2B, WRN, WSCD2, WWC1, WWP1, WWP2, XKR6, YARS1, YBX2, YJEFN3, YLPM1, YWHAB, ZBED8L, ZBTB20, ZBTB22, ZBTB34, ZBTB37, ZBTB4, ZBTB46, ZBTB48, ZBTB7A, ZBTB9, ZC3H4, ZCCHC14, ZCCHC4, ZCCHC7, ZCCHC8, ZDHHC21, ZFHX3, ZFP41, ZFPM2, ZGPAT, ZHX3, ZKSCAN3, ZKSCAN4, ZKSCAN5, ZMIZ1, ZMIZ2, ZNF101, ZNF12, ZNF232, ZNF322, ZNF536, ZNF592, ZNF646, ZNF654, ZNF655, ZNF664, ZNF668, ZNF747, ZNF768, ZNF789, ZNF839, ZNF853, ZSCAN12, ZSCAN2, ZSCAN31, ZSWIM8, ZWILCH, ZZEF1
